Paper: PMC8215580
Source: Rummagene, which extracts columns of genes from supplementary tables. Genes are given as human symbols even where the study used another organism, and not in the table's order.

Column: fgene-12-669841.nxml--Characteristics
Caption: The dataset included 1**2**  Pathogenic variants detected in Noonan syndrome patients collected from the Guangdong Provincial People’s HospitalPTPN11BRAFLZTR1RAF1RIT1SOS1SOS2
Genes (8): BRAF, PTPN11, RAF1, NRAS, KRAS, LZTR1, SOS2, SOS1

Column: fgene-12-669841.nxml--Gene
Caption: The dataset included 1**2**  Pathogenic variants detected in Noonan syndrome patients collected from the Guangdong Provincial People’s HospitalPTPN11BRAFLZTR1RAF1RIT1SOS1SOS2
Genes (7): PTPN11, RAF1, SOS1, LZTR1, RIT1, SOS2, BRAF
